Gene lists read by software from the paper's tables and supplementary files (Rummagene). Names were converted to human gene symbols, whatever the organism studied; row order is not kept.

Genes (6): CD36, CSF1R, HPRT1, MSR1, RUNX1, SPI1
Column: oncotarget-07-28806-s002.pdf-6-Primer_Name
Caption: are associated with multiple targets. The 3′-UTR binding sites of miRNAs are shown in **Supplementary Table 4**

Paper: PMC5045358
